Gene lists read by software from the paper's tables and supplementary files (Rummagene). Names were converted to human gene symbols, whatever the organism studied; row order is not kept.

Genes (5): ARHGAP18 HLA-DPB1 MOSPD2 PRTN3 SERPINA1
Column: fimmu-05-00577.pdf-3-Unnamed_0

Genes (7): CCDC86 COBL DCTD HLA-DPA1 HLA-DPB1 SEMA6A WSCD1
Column: fimmu-05-00577.pdf-5-Unnamed_0

Paper: PMC4233908
